Paper: PMC5504020
Gene lists read by software from the paper's tables and supplementary files (Rummagene). Names were converted to human gene symbols, whatever the organism studied; row order is not kept.

Column: 41598_2017_Article_4722.nxml--Protein
Caption: of the 92 inflammatory proteins measured were significantly separated by ANOVA across time (Table **1A**)  Inflammatory proteins differentially expressed over time for each injury groupA) ECIL-8IL-10SIRT2MCP-3IL-6OSMHGFTGFASTAMPBCASP-8CDCP1EN-RAGECCL19TRANCECSF-1IL-18R14E-BP1IL-10RBCCL23CX3CL1CCL20MCP-1IL-7TWEAKMMP-10ST1A1CD244FGF-21B) mTBI+ECAXIN1TRAILC) sTBI+ECSCFIL-33CST5OPGDNERLIFCD6IL-17CADAIL-20TNFBFGF-23
Genes (17): CCL2 CCL23 CCL7 CD244 CSF1 CX3CL1 HGF IL10 IL6 MMP10 OSM S100A12 SIRT2 SULT1A1 TGFA TNFSF11 TNFSF12
